Gene lists read by software from the paper's tables and supplementary files (Rummagene). Names were converted to human gene symbols, whatever the organism studied; row order is not kept.

Genes (285): PRPF31 PHB2 KLF6 PDHB ASAH1 MPHOSPH10 TRIM28 S100A4 RALB ENO1 NIFK ATP5IF1 COX5B PHF3 STX18 PPP1R3B NDUFS2 GSTP1 HAUS2 LAMTOR5 NUP155 SNX1 HMGCS1 RFC2 UACA MAP1A ATP5MC3 R3HDM1 IDH3B ATP6V0B ADCK5 VMA12 NACA TAF4 TMPO CCT7 ATRX EIF4B PPP2R5A HNRNPH1 SOCS5 CEP135 SCML2 NEK6 RANGAP1 IFT52 GEN1 IPO8 FH AK2 GCAT AAAS NUSAP1 APEX1 CCNDBP1 MRPL15 GPX4 CMTM3 SLC4A2 PC MAF1 STT3B GDI2 MRPS6 UBE2Q2 CEP43 NDUFB5 RBPJ LRP6 NFATC3 PARPBP TMEM242 MORF4L2 LIMS2 RPL6 PIK3CA AMDHD2 CRPPA DDX1 DAB2 PTK2 YIPF3 DDX31 IRF2BP2 EMP3 PGK1 NEMF TMX1 LIG1 MLH1 RBMS1 KTN1 PRDX3 SPSB2 ASNS TMEM222 USPL1 SENP8 LEO1 TOR1AIP1 SRSF4 RASA2 DDHD2 RPS21 OSCP1 MANF EHMT1 MTIF2 CDC20 SLTM TMED8 ZNF106 ARPC1B COL4A2 ZC3H14 LUC7L3 RPL4 TCF4 LAMP2 UGGT2 RFC4 OAT LDHA CAD NRBP1 RPS19BP1 GABRA2 CCDC148 COX7C PKM GLE1 GPM6B USP3 RCC2 DSCAM STIL ZBED4 TPP1 PLEC AKR1A1 HDLBP CALCOCO2 UQCRC2 ACADM NSUN4 SLC25A5 SLC35B2 SPDYA LRRC41 ARHGAP21 PSME2 OCIAD2 FIP1L1 AKAP1 MAGED1 UTP18 OXSR1 KIFC2 MAEA TALDO1 TRIM23 MMP15 PRSS23 PLEKHG3 SERF2 MPP1 PRUNE1 POLD2 PPME1 SLC44A2 IPO5 ARVCF DHX15 EID1 DZIP1 NXT2 ATP5MC1 MRPL58 VEGFD BCAS1 STEAP3 SPARCL1 SLC22A13 AGBL1 HPDL TKT UHMK1 VPS28 SLC22A14 ANXA2 ARL6IP1 CRTAP COA5 MEMO1 MRPS21 PHC2 DCTN2 SNX22 RPS16 USP16 CLPB GORASP2 NF1 PARK7 CD276 TACC3 RANBP1 ZNF512 ERLEC1 KIAA1217 CREBZF PANK2 TRMT61B NPC2 NUP85 SPRED2 ISCA2 CDK5RAP3 NDUFV1 RAB18 SLIRP VMP1 MTDH ASCC2 ALDOA DNAJB2 ECHS1 PFDN5 PDIA3 SCAPER SCN7A TTC7B MRPS25 PMS1 ZNF410 PCCA CPTP SCAMP2 GPC6 GHITM CLNS1A ZBTB44 PES1 OAZ2 RPA2 MARF1 PREB ATXN7L1 BRD4 OCRL NDUFB9 SLC6A8 EEF1D IDH3A NSRP1 SWI5 CORO1A GNPDA1 TAX1BP1 ANAPC4 P3H2 NMRK2 TMEM33 MRPL52 SNX5 TERF2 CLK3 TIPRL ZNF200 CMPK1 SIRT1 RPL14 PIAS1 SLC25A3 FBXO32 NDUFS1 EMC2 PRIMPOL TRAPPC2L NALCN ENKUR COQ6 RLF SNAI2 DENND10
Column: elife-55578-supp2.xlsx-Supplemental_data_file_2-Gene
Caption: identified cytoprotective protein candidates from our screen (Andersson et al., 1997; Figure 2D and **Supplementary file 2**)  Ground squirrel-unique amino acid substitutions identified from the cytoprotective screened genes and associated Jensen-Shannon Divergence and BLOSUM-62 scores

Genes (88): SCN7A SLC22A14 IDH3A RANBP1 COX7C NUSAP1 ZNF91 MAGED1 OAZ2 NALCN FH ADCK5 EEF1D HNRNPA2B1 SNX1 VPS28 RPL8 OXSR1 RASA2 NEMF IPO5 AGBL1 PKM SNX22 LEO1 GABPB1 DZIP1 CFAP206 PIAS1 AK2 PC SOCS5 COL4A2 ZNF200 RPL37A NF1 PRPF31 DDX31 MTDH TKT PDIA3 RFC4 EMC2 CSNK1G1 UGGT2 C14orf132 RALB ASAH1 C7orf57 SLC22A13 PLEC SLC9D1 CCNDBP1 YWHAB ZBTB44 DENND10 GPM6B RPL24 SLTM DSCAM TMEM127 HDLBP UBE2Q2 EID1 ACTR3 LRP6 RAB18 STIL BRD4 R3HDM1 RPL39L PTK2 UACA ZNF106 TMOD2 PSMD14 VEGFD CD276 TMPO LDHA COPS2 PCCA RBBP7 SCAPER CLK3 SIRT1 HNRNPC NDUFB9
Column: elife-55578-supp1.xlsx-Hypoxia_only-Transcripts_present_in_hypoxia_treated_cells
Caption: Calm1 provided cytoprotection in all three examined metabolic stress conditions (see Figure 2B and **Supplementary file 1**)  Cytoprotective AGS genes identified from AGS cDNA screens in mouse NPCs exposed to hypoxia, hypothermia, or rotenone

Genes (152): NPC1 APEX1 RAB2A PRIMPOL TRIM23 GEN1 RFC2 GHITM RBMS1 SRSF3 CD151 UQCRC2 PANK2 ZNF512 TPM3 TMEM33 PREB PDHB ARL6IP1 WDR48 PHC2 TMX1 TRMT61B SLC25A5 ZNF207 SCML2 ZC3H14 RCC2 STT3B SWI5 HPDL ATXN7L1 ECHS1 GDI2 PRDX3 PSME3 ABHD17C SPDYA EIF3CL ARHGAP21 ANAPC4 LDB1 AMDHD2 USP16 SLC25A3 KTN1 MRPL15 TERF2 NDUFS1 NIFK PARPBP LIMS2 TALDO1 USPL1 NEK6 TMEM222 ENKUR PRUNE1 AKAP1 IPO8 RPA2 RAB6A MEMO1 NUP155 DDX1 RPL19 ZNF410 GPC6 UBE2G1 SENP8 EIF4B PHF3 NXT2 CPTP CCDC148 CCT7 UTP18 OCIAD2 VMP1 ATRX ZBED4 STX18 CEP135 MORF4L2 GNPDA1 CSTF3 RAB10 LAMP2 NRBP1 GTF2H5 CBFB OAT CEP43 SNX5 PAFAH1B2 ALDOA MRPS6 SPRED2 CFL2 HAUS2 RHOC TRIM28 SPARCL1 PPP4C LRRC41 BCAS1 VAMP7 SRSF4 GCAT TMEM242 RPL35 RBPJ TMED8 CLNS1A GLE1 RANGAP1 MMP15 MPP1 COPZ1 TACC3 CBX1 PPIA TAX1BP1 TMEM177 CMPK1 TAF9 CRTAP RPS19BP1 KIAA1217 NIP7 CLPB PSMC2 P3H2 PES1 MLH1 CDC20 CDC42 PLEKHG3 OCRL RLF MPHOSPH10 PPME1 SEPTIN6 ACADM IRF2BP2 CRPPA SCAMP2 UHMK1 ERLEC1 ASCC2 PMS1 WTAP
Column: elife-55578-supp1.xlsx-Hypothermia_only-Transcripts_present_in_hypothermia_treated_cells

Genes (92): MRPL58 IDH3B S100A4 CLEC2D TRA2B UBA52 RPL6 AGO3 LAMTOR5 VMA12 RPL41 NDUFS2 GORASP2 AKR1A1 COX5B PTP4A1 MRPL52 RPS10 RPS9 PPP2R5A NUP85 LIG1 TAF4 PFDN5 USP3 MTIF2 SLC4A2 CDK5RAP3 ATP5MC3 DCTN2 TUBB4B CYB561D2 YPEL5 RPL26 IFT52 ATP5IF1 MAEA TTC7B ENO1 NACA CHRM1 HMGCS1 TPP1 PSME2 CMTM3 RPL36 PARK7 GSTP1 MRPS25 NSRP1 AAAS RPL31 NOP10 CORO1A DNAJB2 ISCA2 ATP6V0B POLD2 EIF3L ARPC1B DDHD2 SLC44A2 PRSS23 RPL34 DYNLL1 GPX4 DAB2 MRPS21 SLC6A8 TIPRL RPS16 TRAPPC2L EMP3 PGK1 PHB2 RPL7A PPP2CA PSMC6 BUB3 COA5 KIFC2 RAB11B TCF4 NDUFV1 NSUN4 COQ6 NDUFB5 ASNS SUMO3 CBR3 C19orf53 SPSB2
Column: elife-55578-supp1.xlsx-Rotenone_only-Transcripts_present_in_Rotenone_treated_cells

Genes (9): MAP1A SNAI2 PIK3CA LDHB SLIRP SLC35B2 EHMT2 CAD FBXO32
Column: elife-55578-supp1.xlsx-Hypoxia_and_Hypothermia-Transcripts_present_in_hypoxia_and_hypothermia_screens

Genes (5): RPL24 RPL4 ANXA2 RPS21 SERF2
Column: elife-55578-supp1.xlsx-Hypoxia_and_Rotenone-Transcripts_present_in_hypoxia_and_rotenone_screens

Genes (5): YIPF3 ALDOA FIP1L1 MT2A LUC7L3
Column: elife-55578-supp1.xlsx-Hypothermia_and_Rotenone-Transcripts_present_in_hypothermia_and_rotenone_screens

Paper: PMC7671683
